Paper: PMC5429561
Source: Rummagene, which extracts columns of genes from supplementary tables. Genes are given as human symbols even where the study used another organism, and not in the table's order.

Column: 40246_2017_105_MOESM5_ESM.docx-0-Dec_38_genes
Caption: and 41 increased islands were transformed to genes corresponding to each island (Additional file **5**)  Lists of 38 decreased genes and 41 increased genes identified in the co-occurrence of two histone modifications, H3K4me3 and H3K9ac
Genes (15): CD7, NLK, ZNF296, EFCAB13, PPM1D, TAB1, PTPRH, ZNF808, IGLL1, RANGRF, TRPM4, TRAF4, AKTIP, MT1F, DYRK1B

Column: 40246_2017_105_MOESM5_ESM.docx-0-Dec_38_genes_1
Genes (15): ITGB4, ZBTB4, LRFN1, PRPSAP2, ENKD1, SLC16A5, EPOR, SEC14L2, ZNF48, RFFL, LSM4, CELSR1, NFIC, CPNE2, NT5C3B

Column: 40246_2017_105_MOESM5_ESM.docx-0-Dec_38_genes_2
Genes (16): ZNF75A, P2RX5, CNN2, GGN, RNF135, LAT, TNFSF12, CANT1, SMIM24, CYB561, HSH2D, METTL22, RAC2, ZNF253, NFIX, SREBF1

Column: 40246_2017_105_MOESM5_ESM.docx-0-Dec_38_genes_3
Genes (17): ZNF785, TBX1, RANGAP1, ZNF284, PHF23, PRR14, SPAG5, TOP2A, HAS3, LMF2, DNASE2, MMP25, RPS19, DLG4, CBX1, KCNN4, CARD8
